Paper: PMC7564322
Source: Rummagene, which extracts columns of genes from supplementary tables. Genes are given as human symbols even where the study used another organism, and not in the table's order.

Column: brainsci-10-00630.nxml--Unnamed_0
Caption: PVN and ARC (Figure 6C). The results of the semi-quantitative analyses are summarized in **Table 2**  Semi-quantitative analyses of double-labeled nesfatin-1 neurons with glutamate receptor subunits in the hypothalamusSubunitsGluN1GluN2AGluA1GluA2GluA3GluA4GluK1/2/3GluK5
Genes (7): GRIN2A, GRIK5, GRIN1, GRIA4, GRIA1, GRIA2, GRIA3
